Paper: PMC9041801
Gene lists read by software from the paper's tables and supplementary files (Rummagene). Names were converted to human gene symbols, whatever the organism studied; row order is not kept.

Column: ppat.1010453.s020.docx-0-Gene_Symbol
Caption: **S2**  Examples of Genes upregulated in T2 versus T1 lymphoblastoid cell lines.Selected genes of interest that are upregulated in T2 LCLs compared to T1 LCLs in the RNA-seq results are shown, along with the fold-increase in gene expression and the adjusted p value.(DOCX)  Click here for additional data file
Genes (23): CCR2, CCR5, CCRL2, CD5, CD9, COL6A3, EGR1, ENPP2, FYN, GAS6, HCK, HLA-DRA, IL10, IL6R, IL9R, ITGAM, JAG1, NFATC1, PDGFRA, TLR3, TLR4, VCL, WNT5A

Column: ppat.1010453.s021.docx-0-Gene_Symbol
Caption: S2 and **S3**  Examples of cellular genes down-regulated in T2 LCLs versus T1 LCLs.Selected genes of interest that are downregulated in T2 LCLs compared to T1 LCLs in the RNA-seq results are shown, along with the fold-increase in gene expression and the adjusted p value.(DOCX)  Click here for additional data file
Genes (9): CASP1, EBF1, GRAP2, GUCY1A1, GUCY1B1, IRF4, MGAT5, PAG1, RGS1
